Paper: PMC8607722 (part 9 of 20)
Source: Rummagene, which extracts columns of genes from supplementary tables. Genes are given as human symbols even where the study used another organism, and not in the table's order.

Column: 40246_2021_368_MOESM3_ESM.xlsx-DE-MTG-Unnamed_4
Caption: We have used single-cell RNAseq data from **3**  Additional file 3. Supplementary Tables - 4, 10, 13, 14, 17, 18, 19
Genes (816): AAK1, AASS, ABAT, ABCA5, ABI2, ABLIM1, ACTN1, ACTN2, ADAM23, ADAMTS3, ADAMTSL3, ADARB2, ADCY1, ADCY2, ADCY8, ADCYAP1R1, ADGRB2, ADGRG6, ADGRL2, ADGRV1, ADRA2A, AFAP1, AGFG1, AHI1, AHR, AK5, AKAP13, AKAP7, AKAP9, AKT3, ALDOC, ANK1, ANKRD18B, ANKRD26, ANKRD29, ANKRD30B, ANKRD36, ANKRD36B, ANKRD36C, ANKRD44, ANKRD55, ANO3, ANO4, ANOS1, AP1S2, APOD, AQP4, ARAP2, ARGLU1, ARHGAP21, ARHGAP29, ARHGAP32, ARHGEF3, ARHGEF40, ARHGEF7, ARL4A, ARL4C, ARL6IP5, ARMCX4, ARPP19, ARPP21, ART3, ARX, ASTN2, ATP13A4, ATP1A2, ATP1B2, ATP2B1, ATP2B4, ATRNL1, AUTS2, B2M, B3GALT2, B3GAT1, B4GAT1, BAIAP2, BAIAP3, BCL11A, BLM, BNIP3, BRK1, BTBD10, BTBD3, C14orf132, C1orf115, CA10, CA2, CABP1, CACNA1A, CACNA2D1, CACNA2D2, CACNA2D3, CACNB2, CACNG8, CADPS, CADPS2, CALB1, CALD1, CALM1, CALM2, CALY, CAMK1D, CAMK2A, CAMK4, CAMKK1, CAMKK2, CAPS2, CBLN2, CCDC136, CCDC85A, CCDC88A, CCK, CD47, CD53, CDH13, CDH7, CDH8, CDH9, CDK17, CEBPD, CELF2, CEMIP, CFAP221, CFLAR, CHD5, CHKA, CHML, CHN1, CHN2, CKMT1B, CLDND1, CLK4, CLSTN1, CLSTN2, CMYA5, CNKSR2, CNR1, CNTNAP2, CNTNAP4, COBL, COBLL1, COL11A1, COL12A1, COL16A1, COL19A1, COL24A1, COL25A1, COL5A2, COL5A3, COL7A1, CORO6, CORT, CPEB4, CPNE4, CPNE9, CRB1, CREG2, CRH, CRHBP, CRIM1, CRIP2, CRTAC1, CRYBG3, CRYM, CSGALNACT1, CSMD1, CSMD3, CTBP2, CTTNBP2, CXCL14, CYP26A1, CYTH3, DAPK1, DCAF6, DCLK1, DCLK2, DCN, DDRGK1, DDX24, DGKB, DGKE, DIP2A, DIRAS2, DIRAS3, DLG1, DLX1, DMD, DNAH6, DNAH7, DNM3, DOCK10, DOCK11, DOCK4, DPP10, DPY19L1, DPYD, DRC11, DSCAM, DUSP6, DYNC1I2, ECE2, EDIL3, EDNRA, EFHD2, ELAVL2, ELAVL4, ELFN1, ELMO1, EML6, ENC1, EPB41, EPB41L2, EPB41L4B, EPHA3, EPHA4, EPHA5, EPHB6, ERC1, ERC2, ETS2, EVL, FAM110B, FAM13A, FAM171A1, FAM89A, FAR1, FARP1, FAT3, FBN2, FBXW7, FGFR1OP2, FGFR2, FLRT2, FLT3, FMN1, FMNL2, FNBP1L, FOS, FOXP1, FOXP2, FREM1, FRMD3, FRMD4B, FSTL5, FTH1, FUT9, FXYD6, FXYD7, FYRD1, GABRA1, GABRA5, GABRB2, GABRB3, GABRD, GABRG2, GAD1, GAD2, GARNL3, GAS7, GASK1B, GCA, GIT2, GLG1, GLIPR1, GLRB, GLS, GNAL, GNAQ, GNAS, GNG4, GOLGA4, GOLGA8A, GOLIM4, GOLT1B, GOPC, GPAT2, GPC6, GPI, GPM6A, GPM6B, GPR180, GPR22, GRAMD1C, GRIA1, GRIA2, GRIA3, GRIA4, GRID2, GRIK1, GRIK2, GRIK3, GRIN2A, GRIN3A, GRIP2, GRM3, GSE1, GUCY1A1, GUCY1A2, GUCY1B1, GUK1, HECW1, HEG1, HLF, HMGN3, HNRNPU, HOMER1, HOPX, HS6ST3, HTR1F, HTR2A, ID2, IFRD1, IFT57, IGF1, IGSF11, IGSF21, IL1RAP, IL1RAPL2, ILDR2, INPP4B, INPP5F, IPCEF1, IRAG2, ITFG1, ITGA1, ITGB8, KALRN, KBTBD11, KCNA1, KCNA3, KCNA6, KCNAB3, KCNC1, KCNH1, KCNH3, KCNH5, KCNH7, KCNIP1, KCNIP3, KCNIP4, KCNK1, KCNMB2, KCNMB4, KCNN3, KCNQ5, KCNT1, KCNT2, KCNV1, KCTD1, KHDRBS2, KHDRBS3, KIAA1217, KIAA1549L, KIF26B, KIT, KITLG, KIZ, KLF12, KLF5, KLHDC8A, KLHL2, KLHL5, KPNA1, LAMB1, LAMP5, LCA5, LDB2, LGI4, LGMN, LHFPL6, LHX6, LIFR, LIMCH1, LINGO1, LINGO2, LMF1, LMO3, LMO4, LMO7, LPGAT1, LRP8, LRRC4C, LRRFIP1, LRRN3, LRRTM4, LY6H, MACIR, MAF, MAFB, MAGI1, MAGI2, MAGI3, MAL2, MAN2A1, MAP3K5, MAP7D1, MAST3, MAT2A, MBNL2, MBP, MCUB, MED12L, MEF2A, MEIS2, MEIS3, MET, MGAT4C, MID1, MIS18BP1, MLIP, MMP16, MOBP, MPHOSPH8, MPPED1, MRPL41, MRTFB, MYH10, MYH9, MYLIP, MYO16, MYO1B, MYSM1, NAB1, NAGPA, NAPEPLD, NAV2, NAV3, NCKAP1, NCOA2, NDFIP2, NDN, NECAB1, NECAB2, NECTIN3, NEDD4L, NEFL, NEFM, NEK3, NELL2, NETO1, NETO2, NEUROD6, NFAT5, NFIA, NFIB, NGEF, NIPAL2, NIPAL3, NLK, NMU, NOP58, NOS1, NPAS1, NPAS2, NPAS3, NPTX1, NPY, NPY1R, NR3C1, NRCAM, NRDE2, NRIP3, NRXN1, NRXN3, NSG1, NSG2, NTM, NTN4, NTNG1, NTRK2, NTRK3, NUAK1, NUB1, NWD2, NXPH1, NXPH2, NYAP2, NYNRIN, OLFM1, OLFM3, OMG, OPHN1, OR14I1, OSBPL8, OTOGL, OXR1, P2RX7, PAG1, PAK1, PALLD, PAM, PAQR3, PAWR, PCDH11X, PCDH11Y, PCDH15, PCDH20, PCDH9, PCLO, PCNT, PCP4, PCP4L1, PCSK1, PCSK2, PCSK5, PDE1C, PDE4D, PDE8B, PDIA2, PDP1, PDZD2, PEAK1, PEG3, PENK, PEX5L, PHACTR2, PHF20L1, PHLDB2, PIEZO2, PIK3CD, PIK3R1, PIP5K1B, PITPNC1, PLAGL1, PLCH1, PLEKHH2, PLK2, PLXDC2, PLXNA4, PNOC, POU6F2, PPFIA2, PPFIBP1, PPM1H, PPM1K, PPP1R12A, PPP2R2A, PPP3CA, PPP3R2, PRDM1, PRKAA2, PRKAG2, PRKAR2B, PRKCB, PRKCG, PRKG2, PRKX, PROM1, PROX1, PRUNE2, PSD3, PSRC1, PTBP3, PTER, PTGDS, PTK2, PTK2B, PTPN13, PTPN14, PTPN3, PTPN4, PTPRD, PTPRK, PTPRM, PTPRN2, PTPRT, PXDN, PYGO1, QKI, R3HDM1, RAB15, RAB3B, RAB3C, RAB3IP, RANBP17, RAP1GDS1, RAP2A, RASAL1, RASAL2, RASGRF2, RASGRP1, RAVER2, RBM26, RBMS3, RBP4, RCAN2, RDX, RELN, REV3L, RFTN1, RFX3, RGMB, RGS12, RGS7, RHOBTB1, RHOBTB2, RIMBP2, RIMKLB, RIPOR2, RNASET2, RND3, RNF144A, RNF150, RNPC3, ROBO1, ROBO2, ROCK2, RORB, RPH3A, RPS6KC1, RSPO2, RSPO3, RSRP1, RTN4, RUNX1T1, RXFP1, RYR3, SAMD5, SAT1, SATB1, SATB2, SCARA5, SCD, SCG3, SCG5, SCHIP1, SCN9A, SCPEP1, SEC14L5, SEC24D, SELENOW, SEMA5B, SEMA6A, SEMA6D, SERPINE2, SERPINF1, SESN3, SEZ6, SEZ6L, SEZ6L2, SFPQ, SGK1, SH3BGRL2, SH3GL2, SH3PXD2A, SHANK2, SHC2, SHISA6, SHISA9, SHISAL1, SHTN1, SIDT1, SLC12A2, SLC16A7, SLC17A6, SLC17A7, SLC20A1, SLC22A17, SLC24A2, SLC24A3, SLC24A4, SLC25A36, SLC38A11, SLC39A10, SLC44A1, SLC47A1, SLC4A3, SLC4A4, SLC60A1, SLC6A1, SLC6A7, SLC8A1, SLC9A2, SLIT1, SMAD3, SMARCD3, SMIM43, SNCA, SNTB2, SNX3, SORCS1, SORCS3, SORL1, SORT1, SOX6, SPARCL1, SPATS2, SPATS2L, SPEF2, SPHKAP, SPINT2, SPOCK2, SPOCK3, SPTAN1, SRRM2, SRRM3, SRSF5, SST, SSTR2, ST3GAL6, ST6GAL2, ST8SIA4, STAMBPL1, STARD4, STX1A, STXBP1, STXBP5L, STXBP6, SV2A, SV2B, SV2C, SYNJ2, SYNPO2, SYNPR, SYT17, SYT7, SYTL2, SYTL5, TAC1, TAC3, TACC1, TAFA1, TANC1, TAOK3, TBL1XR1, TBR1, TCF25, TCF4, TCHP, TENM1, TENM2, TENM3, TESC, TESPA1, TF, THSD7A, TIAM1, TIMP2, TLE2, TLN2, TM7SF3, TMEFF2, TMEM144, TMEM232, TMEM47, TMSB10, TMSB4X, TMTC1, TMX3, TNIK, TNNT2, TNPO1, TOX2, TOX3, TPBG, TPD52, TPD52L1, TPM2, TRAF5, TRB, TRHDE, TRIB2, TRIM36, TRIM67, TRPC6, TSC22D1, TSHZ2, TSPAN13, TSPAN7, TSPYL2, TTYH1, TUBB2A, TUT4, TYRO3, UBASH3B, UGGT2, UHMK1, UNC13B, UPP1, USP11, USP28, USP31, USP44, UTRN, VAV2, VCF1, VGF, VIPR1, VPS13A, VPS13C, VSTM2A, VSTM2B, VSTM2L, VWA3A, VWA5A, VWC2L, VXN, WASF1, WASF3, WDR17, WLS, WSCD1, XKR4, YWHAH, ZBBX, ZBTB18, ZBTB20, ZBTB41, ZDHHC21, ZDHHC23, ZFYVE21, ZNF124, ZNF365, ZNF385D, ZNF608, ZNF704

Column: 40246_2021_368_MOESM3_ESM.xlsx-DE-MTG-Unnamed_5
Caption: We have used single-cell RNAseq data from **3**  Additional file 3. Supplementary Tables - 4, 10, 13, 14, 17, 18, 19
Genes (983): AASS, ABAT, ABHD14A, ABI2, ABI3BP, ABRACL, ABTB3, ACAP3, ACHE, ACSL6, ACTR2, ADAM33, ADAMTS1, ADAMTS6, ADARB2, ADCY1, ADCY2, ADCYAP1R1, ADGRB2, ADGRV1, ADRA1A, ADRA1B, AFAP1, AFF1, AGBL4, AKAP13, AKAP5, AKR1B1, ALCAM, ALDH2, ALDOA, ALDOC, AMIGO1, AMPD2, ANGPT1, ANK1, ANKH, ANKRD10, ANKRD12, ANKRD18A, ANKRD29, ANKRD33B, ANKRD36B, ANKRD55, ANO1, ANO3, ANO4, ANXA5, AP1S2, APLP2, APMAP, APOD, AQP4, ARAP2, ARFGEF3, ARGLU1, ARHGAP12, ARHGAP18, ARHGAP28, ARHGAP32, ARHGAP5, ARHGEF7, ARL4A, ARL4C, ARL6IP1, ARL6IP5, ARNT2, ARPP19, ARPP21, ART3, ASIC1, ASIC4, ASPH, ATG2B, ATP1A1, ATP1A2, ATP1A3, ATP1B1, ATP1B2, ATP2A2, ATP2B4, ATP5F1A, ATP6AP1, ATP6AP2, ATP6V0B, ATP6V0C, ATP6V0E2, ATP6V1A, ATRNL1, ATRX, B3GALNT1, B4GALT6, B4GAT1, BACH1, BAIAP2, BCAT1, BCL11A, BCL6, BDP1, BEND5, BMAL1, BRINP2, BRINP3, BTBD3, BTG1, C11orf87, C1orf115, C8orf34, CA11, CABP1, CACNA1D, CACNA2D1, CACNB4, CACNG3, CADM1, CADM2, CADPS, CADPS2, CALB2, CALN1, CALR, CALY, CAMK1D, CAMK2A, CAMKK1, CAMKK2, CAMTA1, CANX, CAP2, CAPRIN2, CAPS2, CASD1, CBLN1, CCDC152, CCDC184, CCK, CCN2, CCNB1IP1, CCNG2, CCNH, CCNI, CD163L1, CD200, CD24, CD53, CD63, CD99L2, CDC40, CDC42EP3, CDH12, CDH13, CDH18, CDHR1, CDK14, CDK17, CDS2, CELF2, CELF4, CELSR2, CEP126, CEP152, CFAP97, CHD5, CHD7, CHGB, CHKA, CHL1, CHN1, CHRNA2, CHRNA6, CHST15, CIT, CLCN3, CLK4, CLSTN1, CLU, CNKSR2, CNR1, CNTN1, CNTN4, CNTN6, CNTNAP2, CNTNAP4, CNTNAP5, COCH, COL11A1, COL12A1, COL16A1, COL21A1, COL24A1, COL5A2, COL5A3, COL6A1, COL7A1, COL9A1, CORO1C, CPE, CPNE2, CPNE4, CPNE5, CPNE8, CRACD, CRACDL, CREB5, CRH, CRIP2, CRTAC1, CRYM, CSMD1, CTNNA2, CTNNAL1, CUTA, CUX2, CXCL12, CXCL14, CYFIP2, DAB1, DCAF6, DCX, DGKB, DGKD, DGKH, DGKI, DHRS7, DHX36, DHX40, DIPK2A, DIRAS2, DIRAS3, DKK3, DLG1, DLGAP1, DLGAP2, DLX1, DLX5, DMD, DNAAF11, DNAH6, DNAH7, DNER, DOCK10, DOCK11, DOCK4, DPF3, DPP10, DPY19L1, DPYD, DPYSL3, DRC11, DRP2, DSEL, DST, DTD1, DTNA, DUSP6, DYNC1I2, DYNC2H1, DYNLT5, ECE2, EDIL3, EFEMP1, EFHD2, EFNA5, EGFR, EGR3, EIF1B, ELL2, ELMO1, ELN, EMID1, ENAH, ENC1, ENTPD3, EPB41, EPB41L2, EPHB6, EPHX2, EPHX4, EPS8, ERBB4, ERC1, ERC2, ERO1B, ERP29, ETS2, ETV1, EXTL1, FAIM2, FAM13A, FAM13C, FAM171A1, FAM171B, FAM3C, FANCL, FAR1, FASTKD1, FAT4, FBXW7, FGFR1OP2, FIGN, FLRT2, FLT1, FMN1, FMNL2, FNDC3A, FOXN3, FOXP1, FOXP2, FTH1, FXYD6, FYRD1, FZD3, GAB1, GABBR2, GABRA1, GABRA5, GABRB2, GABRD, GABRG1, GABRG2, GAD1, GALNT13, GALNT17, GALNTL6, GAP43, GAPDH, GASK1B, GCC2, GCNT2, GGH, GLG1, GLRA2, GLS, GNAL, GNAS, GPATCH2, GPATCH8, GPHN, GPM6B, GPR137C, GPR149, GPR63, GPR83, GPRASP1, GRAMD1C, GRAMD2B, GRIA2, GRIA3, GRIK2, GRIK3, GRIN2B, GRIP2, GRM1, GRM3, GRM5, GRM7, GSAP, GSDME, GSTM3, GUCY1A2, GUK1, HACD3, HACE1, HAP1, HDAC1, HDAC9, HECW1, HERC1, HHATL, HIPK2, HLA-A, HMGB1, HNRNPU, HOMER1, HOPX, HPSE, HRH2, HRH3, HSP90AA1, HSP90AB1, HSP90B1, HSPA4L, HSPA5, HSPA8, HSPH1, HTR2A, HTR2C, HTR5A, HTRA1, HYCC1, ICA1, ID2, IFI6, IFIT5, IFT57, IGF1, IGFBP5, IGSF3, IGSF9B, IL17RB, IL6ST, ILDR2, ILK, INPP4A, INPP5F, INSIG1, INTU, IPCEF1, IQGAP2, IRAG2, IRS1, ITGA8, ITGAV, ITGB8, ITM2B, ITPR1, KALRN, KBTBD11, KBTBD6, KCNA1, KCNA3, KCNAB3, KCNH3, KCNH5, KCNIP2, KCNIP3, KCNJ2, KCNJ3, KCNMB2, KCNMB4, KCNQ5, KCNT2, KCNV1, KCTD1, KCTD12, KCTD16, KHDRBS2, KHDRBS3, KIAA0930, KIDINS220, KIF1A, KIF2A, KIT, KITLG, KIZ, KLF12, KLHL2, KLHL42, KMO, L3MBTL4, LAMA3, LAMA5, LAMB1, LAMP5, LANCL1, LAPTM4B, LCORL, LDB2, LGALS3BP, LGI1, LGI2, LGI4, LHFPL6, LIMCH1, LIN7A, LMAN1, LMBRD1, LMF1, LMO3, LMO4, LMO7, LPIN2, LRATD1, LRFN5, LRRC2, LRRC39, LRRC3B, LRRC4C, LRRIQ1, LRRK2, LRRTM1, LRRTM4, LSAMP, LY6H, LYPD6B, LZTS3, MACF1, MAF, MAGED1, MAGED2, MAGI2, MAL2, MAN1A2, MAN2A1, MAP3K5, MAP4K5, MAPK10, MAPK4, MARCKSL1, MAST3, MAST4, MBNL2, MBP, MCC, MEF2A, MEIS2, MET, METAP1D, MGAT5B, MICAL2, MIS18BP1, MLIP, MLLT11, MMP16, MNAT1, MOBP, MOK, MPPED1, MRTFB, MSRA, MT3, MTMR6, MTSS1, MTUS1, MTUS2, MYDGF, MYH10, MYH9, MYO1B, MYRIP, MYSM1, MYT1L, N4BP2, NAAA, NAGPA, NAP1L3, NAPEPLD, NAV3, NCALD, NCAM1, NCOA1, NCOA7, NDFIP1, NDFIP2, NDN, NECAB1, NECAB2, NECTIN3, NEFL, NEFM, NEGR1, NETO1, NETO2, NEUROD6, NFIB, NGEF, NHS, NIN, NINL, NIT2, NKAIN2, NKAIN3, NLGN1, NLK, NMNAT2, NNAT, NPAS3, NPR3, NPTX1, NPTX2, NPTXR, NR2E1, NR2F2, NR3C2, NRCAM, NREP, NRGN, NRXN1, NRXN3, NSF, NSG1, NSG2, NTNG1, NWD2, NXPH1, OBSL1, OLFM1, OPCML, OPRK1, OPTN, OR14I1, OSBPL1A, OSBPL2, OSBPL3, OSBPL6, OSTM1, OTOGL, P2RX7, PAK1, PAM, PAPSS2, PARD3, PARM1, PCDH18, PCDH19, PCDH8, PCDH9, PCGF5, PCLO, PCSK1, PCSK2, PCYOX1, PDE1A, PDE3A, PDE4D, PDIA2, PDIA3, PDK3, PDP1, PDZD2, PEA15, PEAK1, PEG10, PEX5L, PFKFB3, PFN2, PGAP4, PGRMC1, PHACTR1, PHF1, PHLDB2, PHYHIP, PIK3C3, PIK3R1, PITPNC1, PKIB, PKP2, PLCB4, PLCE1, PLD3, PLD5, PLEKHA1, PLEKHA6, PLEKHH2, PLOD2, PLP1, PLPP4, PLPPR1, PLPPR5, PLS1, PLS3, PLXNA1, PLXNA4, PNMA2, PNMA8A, PNOC, PODXL2, POLB, POU6F2, PPFIA2, PPFIBP1, PPM1E, PPM1H, PPP1R12A, PPP1R1C, PPP1R21, PPP3CA, PPT1, PRDM2, PREX2, PRKAG2, PRKAR2B, PRKCB, PRNP, PROX1, PSAP, PSD3, PTCHD1, PTDSS1, PTGFR, PTHLH, PTK2, PTK2B, PTPN13, PTPN3, PTPRB, PTPRE, PTPRK, PTPRN2, PTPRR, PTPRT, PTPRZ1, PXDN, R3HDM1, R3HDM2, RAB15, RAB26, RABAC1, RALYL, RAMP1, RANBP17, RAP1GAP, RAPGEF2, RAPGEF5, RAPGEF6, RASA1, RASAL1, RASAL2, RASD2, RASGRF2, RASGRP1, RBFOX1, RBFOX2, RBM26, RCN2, RDH11, RDX, REC8, REEP1, REEP5, RERG, REV3L, RGS12, RGS16, RGS17, RGS2, RGS4, RHBDD2, RHOBTB1, RIMS2, RIPOR2, RNASE1, RND3, RNF144A, RNF180, RNF213, ROBO1, ROBO2, RORA, RORB, RPH3A, RPN1, RPS6KA2, RSRP1, RTN1, RTN3, RXFP1, RYR2, RYR3, SALL1, SANBR, SARAF, SASH1, SAT1, SATB1, SATB2, SCAI, SCAMP5, SCG2, SCG3, SCG5, SCN2B, SCN3B, SCPEP1, SEC14L5, SEC24D, SEC62, SEL1L3, SELENOK, SELENOM, SEMA3E, SEMA4G, SEMA5A, SENP7, SERINC1, SERPINB6, SERPINE2, SERPINI1, SEZ6, SEZ6L, SEZ6L2, SFMBT2, SFRP1, SFXN5, SH3GL2, SHISA6, SHISA8, SHTN1, SIPA1L1, SLC10A4, SLC15A2, SLC17A6, SLC17A7, SLC1A6, SLC22A17, SLC22A3, SLC23A2, SLC24A2, SLC24A3, SLC26A4, SLC2A13, SLC30A3, SLC32A1, SLC35B4, SLC38A1, SLC38A11, SLC38A6, SLC39A6, SLC44A1, SLC47A1, SLC4A3, SLC4A7, SLC5A3, SLC60A1, SLC6A1, SLC6A7, SLC8A1, SLC9A2, SLC9A7, SLF1, SLITRK4, SMAD3, SMAP2, SMARCA2, SMIM17, SMIM43, SNAP25, SNCA, SNRK, SNTB2, SNTG1, SOBP, SOHLH1, SORBS1, SORBS2, SORCS3, SORL1, SORT1, SOX6, SP8, SPARCL1, SPATS2L, SPCS1, SPHKAP, SPINT2, SPOCK2, SPOCK3, SRPK1, SRRM4, SST, ST3GAL6, ST6GAL2, ST6GALNAC5, STAMBPL1, STARD9, STAT6, STMN1, STX1A, STXBP5, STXBP5L, SUSD4, SV2A, SV2B, SV2C, SVEP1, SYN2, SYNGR3, SYNJ2, SYNPO2, SYNPR, SYT1, SYT11, SYT2, SYT7, SYTL2, SYTL5, TAC3, TACC1, TAFA1, TBC1D32, TBR1, TCF4, TECR, TENM4, TENT2, TERF2IP, TESC, TESPA1, TF, TGFB2, THSD7A, THSD7B, TIMP2, TJP1, TKT, TLE2, TLE4, TM2D3, TM6SF1, TM9SF2, TMBIM4, TMBIM6, TMEM106B, TMEM127, TMEM130, TMEM145, TMEM147, TMEM200C, TMEM35A, TMEM50B, TMEM9, TMSB10, TMX3, TNKS, TNNT2, TOP2B, TOX, TP53I11, TPD52, TPPP, TRAF5, TRB, TRHDE, TRMT9B, TSPAN3, TSPAN5, TSPAN7, TSPYL2, TTC28, TTLL7, TTYH1, TUSC3, TXNDC16, TYRO3, UBASH3B, UGP2, ULK3, UNC13B, UNC5D, UNC80, UPP1, USP11, USP13, USP25, USP3, UTRN, VGF, VIP, VIPR1, VOPP1, VPS13A, VPS41, VSNL1, VSTM2A, VSTM2B, VWA3A, VWA5A, VWC2, VWC2L, VWDE, WASF1, WDR17, WDR19, WLS, WSCD2, XYLT1, YEATS2, YWHAH, ZBBX, ZBTB16, ZBTB20, ZCCHC12, ZDHHC23, ZEB2, ZNF292, ZNF365, ZNF385D, ZNF536, ZNF608, ZNF641, ZNF804A, ZSWIM6, ZYX

Column: 40246_2021_368_MOESM3_ESM.xlsx-DE-MTG-Unnamed_6
Caption: We have used single-cell RNAseq data from **3**  Additional file 3. Supplementary Tables - 4, 10, 13, 14, 17, 18, 19
Genes (1029): AADAT, AAK1, ABAT, ABCC5, ABCF3, ABCG4, ABLIM1, ABTB3, ACADL, ACAP3, ACSL6, ACTC1, ACTN1, ACTN2, ADAMTS17, ADAMTS3, ADAMTS5, ADARB1, ADARB2, ADCY1, ADCY8, ADCYAP1R1, ADD3, ADGRB2, ADGRV1, ADRA1A, ADRB1, AFAP1, AGL, AHI1, AK3, AK5, AK9, AKAIN1, AKAP1, AKAP13, AKAP5, AKR1B1, ALDH5A1, ALDOC, AMOTL1, ANK1, ANKRD18A, ANKRD18B, ANKRD28, ANKRD29, ANKRD30B, ANKRD36B, ANKRD50, ANKRD6, ANKS1A, ANO3, ANO4, ANOS1, AP1G2, APC, APLP1, APOD, AQP4, ARAP2, ARG2, ARGLU1, ARHGAP12, ARHGAP20, ARHGAP21, ARHGAP32, ARHGAP5, ARHGEF12, ARHGEF3, ARL4A, ARL4C, ARMCX3, ARMCX4, ARPP19, ARPP21, ART3, ARX, ASPH, ASPM, ASS1, ASTN2, ATP1A1, ATP1A2, ATP1A3, ATP1B1, ATP2B1, ATP2B4, ATP5F1A, ATP5F1B, ATP5F1C, ATP5MC1, ATP5MC3, ATP5PB, ATP5PO, AUH, B3GALT2, B3GAT1, B4GALT6, BAALC, BACH1, BAIAP2, BASP1, BAZ2B, BCAT1, BCL11A, BDH2, BEND6, BLM, BMAL2, BRINP1, BRINP3, BRK1, C14orf132, C1orf115, C2orf80, CA10, CA11, CABP1, CACNA1E, CACNA2D1, CACNA2D2, CACNA2D3, CACNB2, CACNB3, CACNG3, CADM2, CADPS, CADPS2, CALD1, CALM1, CALM2, CALN1, CALY, CAMK1D, CAMK2A, CAMK2N1, CAMK4, CAMKK1, CAMKV, CAMTA1, CAPN2, CAPS2, CARMIL1, CBLN2, CBLN4, CCDC112, CCDC136, CCDC14, CCDC144A, CCDC171, CCDC3, CCDC91, CCK, CCNB1IP1, CCPG1, CCT2, CD53, CDC40, CDC42, CDC42EP3, CDCA7, CDH10, CDH18, CDH2, CDH7, CDH8, CDK14, CDK17, CDS1, CEBPD, CELF2, CEMIP, CES4A, CFAP44, CFLAR, CGN, CHD3, CHD6, CHKA, CHL1, CHML, CHN1, CHN2, CHRD, CHRM3, CHST15, CKMT1B, CLEC16A, CLIP1, CLIP4, CLK4, CLTC, CLVS2, CMYA5, CNKSR2, CNNM1, CNR1, CNTN1, CNTN3, CNTN4, CNTN5, CNTNAP2, CNTNAP3, CNTNAP3B, CNTNAP4, CNTNAP5, COBL, COL11A1, COL12A1, COL16A1, COL21A1, COL24A1, COL4A1, COL4A2, COL5A2, COL6A1, CORO6, COXFA4, CPE, CPLX1, CPLX2, CPNE4, CPNE5, CPNE8, CPNE9, CRACDL, CREG1, CREG2, CRH, CRHBP, CRIM1, CRIP2, CRTAC1, CRYM, CSAD, CSGALNACT1, CSTF3, CTNNA2, CTSA, CTSL, CXADR, CXCL14, CYC1, CYCS, CYTH3, DAAM1, DCAF6, DCC, DCX, DDIT3, DDRGK1, DECR1, DENND1B, DGKB, DGKD, DGKE, DGKH, DHCR24, DHRS7, DIAPH2, DIRAS2, DIXDC1, DKK3, DLG1, DLG2, DMD, DNAH14, DNAH6, DNAJA4, DNAJC10, DNAJC21, DNM3, DOCK11, DOCK4, DPP10, DPY19L1, DPYD, DRC11, DSCAM, DTNA, DUSP10, DUSP6, DYNC2H1, DYNLL1, DYNLT5, ECE2, ECM1, EFHD2, EFR3B, EIF2B5, ELAVL2, ELMO1, EML6, ENC1, ENTPD3, EOGT, EPB41L1, EPB41L2, EPHA4, EPHA5, EPHA6, EPHX2, EPRS1, ERBB4, ERC1, ESRRG, ETFDH, EXOC6, EYS, FADS3, FAM135B, FAM13A, FAM171B, FAM3C, FAM78B, FANCL, FAR2, FASTKD1, FAT3, FBN1, FBXW7, FEZ2, FGF12, FGF9, FGFR1OP2, FHOD3, FLRT2, FLRT3, FLT3, FMN1, FMNL2, FNBP1L, FNDC5, FOXG1, FOXP1, FOXP2, FOXRED1, FRMD5, FTH1, FUT9, FXYD6, FXYD7, FYRD1, FZD3, GAB1, GABRA1, GABRA2, GABRA3, GABRA5, GABRB2, GABRB3, GABRD, GAD1, GAD2, GALNT7, GAP43, GAPDH, GAS2, GAS7, GATM, GDA, GDPD5, GIT2, GLCE, GLIPR1, GLS, GMFB, GNAL, GNAQ, GNG2, GOLGA8A, GOLIM4, GOT1, GPLD1, GPM6A, GPM6B, GPR158, GPR176, GPR22, GPR63, GPRASP1, GRAMD1C, GRAMD2B, GRB14, GREB1, GRIA2, GRIA4, GRIK3, GRIN2A, GRIP1, GRIP2, GRK3, GRM1, GRM3, GRM7, GSAP, GSTA4, GSTK1, HACE1, HCN1, HECW1, HERC3, HGF, HHATL, HLF, HMGB1, HOMER1, HOOK2, HOPX, HRH2, HSP90AB1, HSPA4L, HSPA8, HSPB3, HSPD1, HSPH1, HTR1F, HTR2A, HUNK, ID2, IDH3A, IFT80, IGF1, IGK, IGSF9B, IL1RAPL1, IL1RAPL2, IL6ST, ILDR2, INA, INPP5F, INPP5J, IPCEF1, IQGAP1, IQGAP2, IRAG2, ISCU, ITGB8, ITPR1, ITPRID2, ITSN1, ITSN2, JAK1, JAM3, JCAD, KALRN, KATNAL1, KCNA2, KCNA3, KCNAB1, KCNAB3, KCNB1, KCNC1, KCNC2, KCND2, KCNH5, KCNIP2, KCNIP3, KCNIP4, KCNK1, KCNMB2, KCNN3, KCNQ5, KCNS3, KCNT2, KCNV1, KCTD1, KCTD4, KHDRBS3, KIAA0930, KIAA1217, KIAA1549L, KIF26B, KIT, KLC4, KLF12, KLHL2, KLHL5, LAMB1, LAMP5, LANCL1, LAPTM4B, LBH, LDB2, LDHB, LGI2, LGI3, LGI4, LGMN, LHFPL6, LHX6, LINGO1, LINGO2, LMF1, LMO3, LMO4, LMO7, LPCAT4, LRP8, LRRC39, LRRC4C, LRRC7, LRRFIP1, LRRIQ1, LRRK2, LRRN3, LSAMP, LUZP1, LUZP2, LYPD6, LZTFL1, MACIR, MAF, MAFB, MAGED2, MAGI1, MAGI3, MAL2, MAN1A1, MAN1A2, MANBA, MAOB, MAP1A, MAP1LC3B, MAP2K1, MAP4K4, MAP6, MAP7D1, MAPK1, MAST3, MAST4, MAT2A, MBNL2, MBOAT2, MCC, MDH1, MED12L, MEF2C, MEIS2, MEIS3, MEPE, MET, METAP2, MINAR1, MIS18BP1, MLIP, MMD, MMP17, MNAT1, MNS1, MOBP, MPC1, MPV17, MRAP2, MRE11, MRPS22, MRRF, MRTFB, MSMO1, MSRA, MTFR1L, MTG1, MTMR4, MTMR6, MTSS1, MTURN, MTUS1, MYL6, MYO16, MYO1B, MYO5B, MYO5C, MYO9A, N4BP2L1, NAB1, NAGPA, NARS1, NASP, NAV1, NCAM2, NCOA2, NDFIP2, NDRG4, NDST3, NDUFA12, NDUFA8, NDUFB5, NDUFB8, NECAB1, NEDD4L, NEFH, NELL1, NELL2, NEUROD6, NFIB, NGEF, NHS, NIN, NIPAL2, NIPSNAP2, NIT2, NKAIN2, NLK, NNAT, NOS1AP, NOVA1, NPAS2, NPPC, NPTN, NPTX1, NPTX2, NPTXR, NPY1R, NR2C1, NR3C1, NRBP2, NRCAM, NREP, NRGN, NRIP3, NRXN1, NSF, NSG1, NTN4, NTNG1, NTRK2, NUAK1, NXPH1, NYAP2, OGA, OLFM1, OLFM3, OMG, OPN5, OPRM1, OPTN, OR14I1, OSBPL10, OSBPL3, OSBPL6, OTOGL, OXR1, P2RX7, PAK1, PALLD, PAM, PAWR, PCDH20, PCDH9, PCGF5, PCLO, PCNT, PCP4, PCSK1, PCSK2, PDE1A, PDE1C, PDE2A, PDE4B, PDGFRB, PDHA1, PDP1, PDZD2, PEAK1, PEG3, PEX1, PEX5L, PFKM, PFN2, PGK1, PGM2L1, PGRMC1, PHACTR1, PHACTR2, PHF20L1, PHKA1, PHLDA1, PHYHIP, PIK3R1, PITPNC1, PKD2, PKM, PLCE1, PLCH1, PLCL1, PLCXD3, PLEKHA1, PLEKHA6, PLK2, PLOD2, PLPP5, PLXDC2, PLXNA2, PLXNA4, PLXNC1, PNKD, POC5, POSTN, POU6F2, PPARGC1A, PPFIA2, PPFIBP1, PPIP5K2, PPM1K, PPP1R12A, PPP1R21, PPP1R9A, PPP3CA, PRDM1, PRDX2, PRKAR2B, PRKCB, PRKCE, PRKG1, PROX1, PRPSAP1, PRUNE2, PSD3, PSRC1, PTBP2, PTCHD1, PTCHD4, PTER, PTK2, PTK2B, PTPN13, PTPN14, PTPN3, PTPRE, PTPRK, PTPRM, PTPRO, PTPRR, PTPRS, PTPRT, PVALB, PXDN, R3HDM1, R3HDM2, RAB24, RAB3B, RAB3C, RAB3IP, RAB40B, RALYL, RAP1GAP, RAP2A, RASAL1, RASGRF2, RASGRP1, RASL10A, RASSF4, RASSF8, RBFOX3, RBM26, RBMS3, RCAN2, RELN, REV3L, RFTN1, RFX3, RGS12, RGS5, RGS6, RHOBTB3, RIMBP2, RIMS2, RIMS3, RNASET2, RND3, RNF144A, RNF144B, RNF180, ROCK2, RORB, RPL31, RPS14, RPS6KA2, RPS6KA3, RPS6KA5, RSPO2, RUBCN, RUNDC3A, RUNX2, RUSC1, RXFP1, RYR1, RYR2, RYR3, SACS, SAMD5, SAT1, SATB1, SATB2, SCD, SCML1, SCN1A, SCN3A, SCN3B, SCN7A, SCN9A, SCPEP1, SCRG1, SEC14L5, SEC24D, SECISBP2L, SEL1L3, SELENOW, SEMA3E, SEMA4A, SEMA4D, SEMA4F, SEMA5B, SEMA6A, SENP7, SERPINE2, SERPINF1, SERPINI1, SESTD1, SETBP1, SETD7, SEZ6L, SFMBT2, SH3GL2, SH3GL3, SHTN1, SIDT1, SIRPA, SLC12A2, SLC17A6, SLC17A7, SLC1A2, SLC24A2, SLC24A4, SLC25A12, SLC25A29, SLC25A3, SLC25A4, SLC25A5, SLC26A4, SLC29A1, SLC2A11, SLC38A1, SLC38A11, SLC39A10, SLC44A1, SLC47A1, SLC4A10, SLC4A3, SLC4A4, SLC4A7, SLC4A8, SLC5A3, SLC60A1, SLC6A1, SLC6A7, SLC8A1, SLC8A2, SLC9A9, SLF1, SLIT2, SLITRK2, SMAD3, SMPDL3A, SMYD2, SNAP25, SNCA, SNCG, SNTB2, SNX3, SORBS2, SORCS1, SORCS3, SORL1, SORT1, SOX6, SPARCL1, SPEF2, SPOCK3, SPRED1, SPTAN1, SRRM1, SRRM3, SRRM4, SRSF1, SRSF7, ST6GAL2, ST8SIA1, ST8SIA3, ST8SIA4, STAT6, STMN1, STS, STX1A, STXBP1, STXBP5L, STXBP6, SULF1, SUPT3H, SV2A, SV2B, SV2C, SYCP2, SYNJ2, SYNPO2, SYNPR, SYT7, SYTL2, SYTL5, TAC1, TACC1, TAFA1, TAFA2, TAOK3, TARBP1, TARS3, TBC1D30, TBC1D4, TBL1XR1, TBR1, TCAIM, TCF12, TCF4, TCIM, TDRD3, TENM1, TENM2, TENM3, TESPA1, THRB, THSD7A, TIAL1, TIAM1, TIMP2, TLE2, TLE4, TM6SF1, TM7SF3, TMEFF2, TMEM131L, TMEM132C, TMEM47, TMEM50B, TMOD1, TMSB10, TMX3, TNFRSF25, TNNT2, TNPO1, TNRC6A, TOGARAM2, TOX3, TPD52, TPD52L1, TRANK1, TRIB2, TRIM36, TRIP11, TRMT11, TRO, TRPC4, TRPT1, TSC22D1, TSHZ2, TTBK2, TTC21B, TTC39B, TTYH1, TUBA1A, TUBA1B, TUBE1, TUBGCP5, TYRO3, UBA3, UBASH3B, UBR5, UNC13B, UNC13C, UNC5A, UPP1, UQCRB, UQCRC1, UQCRC2, UQCRH, USP28, USP44, VAMP1, VCF1, VDAC2, VDAC3, VIPR1, VPS13A, VPS13C, VPS41, VSNL1, VSTM2A, VWA3A, VWA5A, VWC2, VXN, WASF1, WASF3, WDR17, WFDC2, WIF1, WLS, WNT16, XKR4, YEATS2, YWHAH, YWHAZ, ZBBX, ZBTB1, ZBTB18, ZDHHC23, ZEB2, ZFYVE21, ZMAT4, ZNF184, ZNF365, ZNF385D, ZNF441, ZNF536, ZNF577, ZNF641, ZNF706, ZNF714, ZNF804A, ZNF841

Column: 40246_2021_368_MOESM3_ESM.xlsx-DE-MTG-Unnamed_7
Caption: We have used single-cell RNAseq data from **3**  Additional file 3. Supplementary Tables - 4, 10, 13, 14, 17, 18, 19
Genes (531): ABCA5, ABCB1, ABCC9, ABI2, ABRACL, ABTB3, ACTN1, ACTN2, ACVR2A, ADAMTS3, ADAMTSL1, ADAMTSL3, ADARB2, ADCY1, ADD3, ADGRB3, ADGRL2, ADGRV1, ADTRP, AFAP1, AFDN, AFF3, AHI1, AK5, ALDOC, ALS2CL, ANKRD18A, ANKRD33B, ANKRD36B, ANKRD44, ANKRD62, ANO3, ANO5, AP1S2, ARHGAP26, ARHGAP29, ARPP21, ARSJ, ASAP1, ASAP2, ATP1A2, ATP2B1, ATP2B4, ATP2C1, ATRNL1, B3GALT2, B3GLCT, BAIAP2, BARD1, BCAN, BCAP29, BCL11A, BICD1, BIRC3, BMPER, BMPR2, BRINP3, CA2, CACNA1E, CACNA2D3, CADM1, CADPS, CAMK2D, CAMK2G, CAMK2N1, CAPN2, CAPS2, CBLN4, CCDC136, CCDC144A, CCDC85A, CCK, CCN2, CD47, CD53, CD63, CDH10, CDH11, CDH13, CDH2, CDH6, CDH9, CELF2, CEMIP2, CEP126, CERCAM, CES4A, CFLAR, CHD3, CHL1, CHN1, CIT, CKMT1B, CLSTN2, CMYA5, CNTN3, CNTN4, CNTN5, CNTNAP2, CNTNAP5, COBLL1, COL19A1, COL24A1, COL5A2, COL6A1, COMMD2, CPE, CPNE8, CREB5, CRH, CRLS1, CRYBG3, CSMD1, CSMD3, CTNNA2, CUX2, CXCL14, DACH1, DCBLD1, DCC, DCLK1, DDAH1, DENND11, DGKA, DGKG, DGKH, DGKI, DIAPH2, DIP2A, DIPK2A, DIRAS2, DKK3, DLC1, DLX1, DMD, DNER, DOCK4, DOCK9, DOP1B, DPP10, DPP4, DPP6, DPY19L1, DPYD, DUSP6, DYNLL1, EDIL3, EFHD2, EFR3A, ELMO1, EPHA5, EPHA7, ERC2, ERICH3, ETV1, FAM171B, FAT1, FBXW7, FEZF2, FGFR1, FGFR2, FHL1, FILIP1, FILIP1L, FMN1, FNBP1L, FNDC5, FOCAD, FOXP2, FRAS1, FRMD5, FSTL5, FTH1, FUT9, FZD3, GAB1, GABRA2, GABRA4, GABRA5, GAD1, GAD2, GALNT16, GAPDH, GARNL3, GASK1B, GATM, GDA, GLCE, GLIPR1, GLUL, GNAS, GNB4, GNPTAB, GOLIM4, GPR155, GPR158, GRIA3, GRIA4, GRIK1, GRIK3, GRIP2, GRM1, GRM7, GSAP, GSE1, GUCY1A1, GUCY1B1, GULP1, HIVEP1, HIVEP2, HOPX, HPCAL1, HS3ST4, HS6ST3, HTRA1, ID2, IGSF21, IGSF3, IL1RAPL2, ILDR2, IMPA1, INPP4B, IPCEF1, ITPR2, JAK1, JPH1, KALRN, KCNA3, KCNAB1, KCNAB3, KCNC1, KCNC2, KCND2, KCNH1, KCNH3, KCNH5, KCNIP2, KCNJ6, KCNK2, KCNMA1, KCNMB4, KCTD16, KHDRBS3, KIAA1217, KIAA1549L, KIT, KLHL2, KLHL32, KLHL5, KRT17, LAMB1, LAMP5, LAPTM4B, LMF1, LMO3, LMO4, LMO7, LRFN5, LRP1B, LRP8, LRRTM2, LSAMP, LY6H, MACIR, MAF, MAGI1, MAN1A2, MAOB, MAP3K8, MAP6, MAST3, MBOAT2, MCC, MCTP1, MCTP2, MDFIC, MDGA2, MEF2C, MEIS2, MEIS3, MFAP3L, MGAT5B, MGST1, MLIP, MLXIPL, MMD, MMP16, MRAP2, MTUS1, MYO16, MYO1B, N4BP2, NAB1, NAV3, NCAM2, NDFIP2, NDRG2, NECAB2, NEGR1, NELL2, NFIA, NFIB, NGEF, NIN, NKAIN2, NNAT, NOS1AP, NPAS3, NPFFR2, NPTX1, NPTXR, NPY1R, NR4A2, NRCAM, NRIP1, NRP1, NRSN1, NTM, NTN4, NTNG1, NWD2, NXPH1, OBSL1, OLFM1, OLFM3, OLFML2B, OMG, ONECUT2, OPRM1, OSBPL1A, OSBPL3, OXR1, PAK3, PAK5, PALLD, PAM, PAPSS2, PARM1, PARP8, PCDH11X, PCDH17, PCDH19, PCDH20, PCDH7, PCDH8, PCDH9, PCLO, PCSK1, PCSK5, PDE1A, PDE1C, PDE2A, PDE7B, PDS5B, PDZRN4, PEG3, PGM2L1, PHACTR1, PLCB4, PLCH1, PLPPR4, PLXDC2, PLXNA4, PNOC, POU6F2, PPFIA4, PPFIBP1, PPM1H, PPM1K, PPM1L, PPP4R4, PREX2, PRICKLE2, PRKAG2, PRKCB, PROX1, PSD3, PTER, PTPRD, PTPRK, PTPRR, PTPRZ1, QKI, RAB26, RAB3B, RAB3C, RALYL, RAP1GAP, RAP1GAP2, RAP2A, RAPGEF6, RASGRP1, RASL11B, RAVER2, RELN, RGS12, RGS6, RICTOR, RIMS2, RNASE1, RNF112, RNF144A, ROBO2, RORA, RORB, ROS1, RTTN, RXFP1, RYR2, RYR3, SASH1, SAT1, SCG3, SCHIP1, SCML1, SCN1A, SCN3B, SCN8A, SEC24D, SEMA3A, SEMA3C, SEMA3D, SEMA3E, SEMA4A, SEMA6A, SEMA6D, SERPINB6, SEZ6L, SH3GL2, SLC17A6, SLC17A7, SLC18B1, SLC24A2, SLC24A3, SLC24A4, SLC25A27, SLC26A4, SLC2A12, SLC30A3, SLC35F1, SLC36A1, SLC38A11, SLC4A3, SLC4A8, SLC66A3, SLC6A1, SLC8A1, SLIT1, SLIT2, SLIT3, SLITRK1, SNCA, SOBP, SOHLH1, SORBS2, SORCS3, SOX6, SPATS2L, SPHKAP, SPOCK1, SPOCK3, SRGAP3, SRRM4, SST, SSTR2, ST6GALNAC5, STARD13, STXBP5, STXBP6, SULF1, SV2B, SV2C, SYN3, SYNE1, SYNPO2, SYT17, SYT7, TAC1, TAFA1, TAFA2, TANC2, TBR1, TCF4, TENM1, TENM2, TENM3, TEX2, THRB, THSD7A, TIMP2, TIMP3, TLE2, TLE4, TLK1, TLN2, TMEFF2, TMEM178A, TMEM178B, TMEM47, TNIK, TNIP3, TNNT2, TRAF5, TRHDE, TRIM2, TRIM22, TRMT9B, TRPC1, TRPM3, TSHZ2, UBASH3B, ULK3, UNC13B, UNC5D, UPP1, UTRN, VIP, VIPR1, VPS13A, VPS41, VSTM2A, VWA3A, VWA5A, WDR17, ZEB2, ZFHX3, ZFPM2, ZNF536, ZNF608, ZNF883, ZYX
